Paper: PMC3576867
Source: Rummagene, which extracts columns of genes from supplementary tables. Genes are given as human symbols even where the study used another organism, and not in the table's order.

Column: srep01318.nxml--Gene
Caption: 15 tested genes, qPCR yielded results consistent with those observed in our array experiment (**Table 2**)  Confirmation of the interindividual RNA half-life differences of 15 selected genes by qPCRARPC5LMESDC2NFE2L3AMICA1HBXIPLANCL2GPC4C20orf43RGS1PDCD4RBMX2DNAJA2RPL14SFXN2IGKC
Genes (14): RTF2 RPL14 JAML SFXN2 LAMTOR5 RGS1 ARPC5L RBMX2 PDCD4 NFE2L3 MESD LANCL2 DNAJA2 GPC4

Column: srep01318-s2.xls-S6-Unnamed_5
Caption: Supplementary InformationSupplementary Tables
Genes (40): CCHCR1 IL17RB CLDN5 RIBC2 P3H3 ROPN1L CENPM IFI44L IL34 CENPN FANCM MADD SYNE2 ACTN3 C1R UNC93A ZC3H3 FCGR2A MAP3K14 ZNF568 ZNF577 INPP5D OAS2 NBPF3 VPS13B DBI SLC60A2 PDE4DIP ZNF77 TTLL3 KRT37 OR4C16 TAP2 SIGLEC12 TGOLN2 GPSM1 SEC22B GPATCH2L STAP2 SLC6A18

Column: srep01318-s2.xls-S7-Unnamed_5
Caption: Supplementary InformationSupplementary Tables
Genes (258): CNP RNF139 SEMA4A XPO6 SLC35B4 CTSS CTSZ PSMB1 PSMB8 MRPL57 ASB6 DOK3 FAH NCLN ACO1 MAP3K11 MEI1 TDG CSAD MAT2B UTP6 QRICH1 ABTB2 NDUFA8 QPCTL YWHAB GBF1 BCL11A RNF31 CAMK1D PCMT1 SESN2 GIPR AFF1 IL32 HIC1 RUNX2 FOXJ3 PXN H3C11 DENND4B TRAF7 ADGRG5 NMRAL1 PTPA DDX56 CXXC5 NOL8 BAHD1 UQCRC2 PRPF40A PGAM5 LTA LMBRD1 RTF2 SPINDOC MYNN VAMP5 NBR1 RNASET2 SIRT3 TSPAN12 SSH2 DDX24 LZTFL1 TRAF4 H2AC6 G6PC3 FPGS GGNBP2 TMEM94 MCUB SMARCC1 TFDP2 MPDU1 TRIM32 BCKDK C3orf38 FBXO25 SLC7A6OS RBPJ STAT2 ATP5IF1 EXOSC8 PXMP2 SH2B3 TFB1M TRIM28 SHANK2 PEG10 NDUFA7 P2RY11 CSNK2B H3C10 NRN1 MRM1 USP6NL CPT1B NAGK MAPKAPK3 PAICS MSRB2 VAC14 NAGA BCDIN3D NOC2L C22orf39 TEX261 GIT1 TIMM10B TMED10 TMEM127 MLX ANKRD13A IER3 GPR132 NDRG3 PPIE VPS18 XRCC3 ECH1 SLC43A3 PSMB7 PSMA4 H3C8 ATPAF2 UBA5 CIRBP ZC3H12A SLC25A22 PAN2 TAX1BP1 STK40 GYS1 MTCH2 FCER2 EIF4E TLE5 RAB5C CCT6A POLR2C MREG GET1 ZFP91 GTPBP8 TST NSFL1C CCDC69 MKRN1 CGRRF1 EML2 SLC43A2 MRPL30 H3C12 SCAP MRPL18 FKBP8 PPP1R16B TROAP SH2B1 SH3BP1 DHX58 GMIP CFL1 DUS2 PNPO TBC1D5 SGPP2 ARL13B UBE2Z RGP1 DCPS GRWD1 GIPC1 CMAS NDUFA9 MTA1 ACTN1 ROGDI ARHGDIB RPP30 WDR83OS CORO7 ZNF148 IMPA2 DDX47 SAV1 C1RL PARP9 RPL36AL NT5C3A KCTD10 TMBIM4 CLEC17A GRK2 TBC1D9B QTRT1 UPF1 RO60 SRGN IGF2BP3 R3HDM4 DHCR24 AP1M1 PRKCH DCXR DPM1 SENP8 SLC43A1 FMNL1 PDHB TCIRG1 SORBS3 SMC4 SLC3A2 AATF SLC39A13 MAK16 ZNF710 IKZF1 SH2B2 PPM1M SLC25A23 COMMD1 ZNF12 SMARCA2 AARSD1 ZBTB3 ICAM1 NDUFB7 XYLT2 DNM2 TTLL12 KIF23 EXOSC1 FCMR FNBP1 SLBP NCAPG TKFC PSMB9 MS4A1 MLF2 DDX27 CCDC144A FURIN GTPBP4 NCAPD2 DLG5 NENF DUSP5 POLR2H H1-2 H4C3 CD48 CMBL FBXL19 LZTR1
